Paper: PMC8318860
Source: Rummagene, which extracts columns of genes from supplementary tables. Genes are given as human symbols even where the study used another organism, and not in the table's order.

Column: mmc1.docx-0-Marker_pg_mL
Genes (14): IL10 IL17A IL31 IL27 IL4 IL16 IL15 IL1A IL2 IL21 IL13 CRP IL22 IFNA1

Column: mmc1.docx-0-Marker_pg_mL_1
Genes (12): CCL17 IL7 IL5 CXCL8 CCL23 VEGFD IL6 CCL2 TNF VEGFA PIGF VEGFC
